Source: Rummagene, which extracts columns of genes from supplementary tables. Genes are given as human symbols even where the study used another organism, and not in the table's order.

Genes (735): AARSD1, ABL1, ACAN, ACP5, ACP6, ACVRL1, ADA, ADAM15, ADAM22, ADAM23, ADAM8, ADAMTS15, ADGRB3, ADGRE2, ADGRE5, ADM, AGER, AGR2, AGRP, AHCY, AKR1B1, ALCAM, ALDH1A1, ALDH3A1, AMBP, AMIGO2, ANG, ANGPT1, ANGPT2, ANGPTL1, ANGPTL3, ANGPTL4, ANGPTL7, ANPEP, ANXA1, ANXA11, AOC3, APEX1, APLP1, APOM, APP, AREG, ARHGEF12, ARSA, ARSB, ASAH2, ASGR1, AXL, AZU1, B4GALT1, B4GAT1, BAMBI, BCAM, BCAN, BLMH, BLVRB, BMP4, BOC, BTN3A2, C1QA, C1QTNF1, C2, CA1, CA13, CA14, CA2, CA3, CA4, CA6, CA9, CALCA, CALCOCO1, CALR, CANT1, CAPG, CASP3, CBLIF, CCDC80, CCL11, CCL13, CCL14, CCL15, CCL16, CCL17, CCL18, CCL19, CCL2, CCL20, CCL21, CCL23, CCL24, CCL25, CCL28, CCL3, CCL4, CCL5, CCL7, CCL8, CCN1, CCN3, CCN4, CCN5, CD109, CD160, CD163, CD164, CD177, CD1C, CD200, CD200R1, CD207, CD209, CD27, CD274, CD2AP, CD300C, CD300E, CD300LF, CD300LG, CD302, CD33, CD38, CD4, CD40, CD46, CD48, CD5, CD58, CD59, CD63, CD69, CD74, CD79B, CD83, CD8A, CD93, CD99L2, CDCP1, CDH1, CDH15, CDH2, CDH3, CDH5, CDH6, CDHR5, CDON, CEACAM1, CES1, CFC1, CFHR5, CGA, CGB3, CHI3L1, CHIT1, CHL1, CKAP4, CLEC11A, CLEC14A, CLEC1B, CLEC4D, CLEC5A, CLEC7A, CLIP2, CLMP, CLSTN1, CLSTN2, CLSTN3, CLUL1, CNDP1, CNTN1, CNTN2, CNTN4, CNTN5, CNTNAP2, COCH, COL18A1, COL1A1, COL4A1, COLEC12, COMP, COMT, CPA1, CPA2, CPB1, CPE, CPM, CPVL, CPXM1, CR2, CRELD2, CRHBP, CRIM1, CRISP2, CRKL, CRNN, CRTAC1, CSF1, CSF2RA, CSF3, CST3, CST5, CST6, CSTB, CTRC, CTSC, CTSD, CTSF, CTSH, CTSL, CTSO, CTSS, CTSV, CTSZ, CXADR, CXCL1, CXCL10, CXCL11, CXCL13, CXCL14, CXCL16, CXCL17, CXCL5, CXCL6, CXCL8, CXCL9, DAG1, DCBLD2, DCN, DCTPP1, DDAH1, DDC, DDR1, DEFA1, DFFA, DKK1, DKK3, DKK4, DLK1, DLL1, DNER, DPP10, DPP4, DPP6, DPP7, DRAXIN, DSC2, DSG3, EDA2R, EFEMP1, EFNA4, EGFL7, EGFR, EIF4B, EIF4EBP1, ENG, ENO2, ENPP2, ENPP7, ENTPD2, ENTPD5, ENTPD6, EPCAM, EPHA2, EPHB4, EPHB6, EPO, ERBB2, ERBB3, ERBB4, ESAM, ESM1, EZR, F11, F11R, F2R, F3, F7, FABP2, FABP4, FAM3B, FAM3C, FAP, FAS, FASLG, FBP1, FCER2, FCGR2A, FCGR3B, FCN2, FCRL1, FETUB, FGF19, FGF2, FGF21, FGFBP1, FGFR2, FHIT, FKBP5, FLRT2, FLT1, FLT3LG, FOLR1, FOLR3, FRZB, FST, FSTL3, FUCA1, FURIN, GAL, GALNT10, GALNT2, GALNT7, GAS6, GCNT1, GDF15, GFER, GFRA1, GFRA2, GFRA3, GH1, GHRL, GLB1, GLO1, GNLY, GP1BA, GP6, GPC1, GPC5, GPNMB, GRN, GUSB, GZMA, GZMB, HAVCR2, HBEGF, HDGF, HEXA, HGF, HMOX1, HMOX2, HNMT, HS3ST3B1, HS6ST1, HSPB1, HSPB6, HSPG2, HTRA2, ICAM1, ICAM2, ICAM3, ICAM5, ICOSLG, IDUA, IFI30, IFNG, IFNGR1, IFNGR2, IFNLR1, IGF1R, IGF2R, IGFBP1, IGFBP2, IGFBP3, IGFBP6, IGFBP7, IGFBPL1, IGSF3, IL10RB, IL12B, IL13RA1, IL15, IL16, IL17D, IL17RA, IL17RB, IL18, IL18BP, IL18R1, IL1B, IL1R1, IL1R2, IL1RN, IL2RA, IL33R, IL6, IL6R, IL7, IL7R, INHBC, ITGA5, ITGAM, ITGAV, ITGB1, ITGB2, ITGB5, ITM2A, JAM2, KAZALD1, KDR, KIRREL2, KIT, KITLG, KLK10, KLK11, KLK13, KLK14, KLK4, KLK6, KLK8, KYAT1, KYNU, L1CAM, LACTB2, LAIR1, LAIR2, LAMA4, LAYN, LCN2, LDLR, LEP, LGALS1, LGALS3, LGALS4, LGALS7, LGALS8, LGALS9, LGMN, LIF, LILRA5, LILRB1, LILRB2, LILRB5, LPL, LRIG1, LRP11, LRPAP1, LSP1, LTBP2, LTBP3, LTBR, LY9, LYPD3, LYVE1, MAD1L1, MANF, MANSC1, MARCO, MATN2, MATN3, MB, MBL2, MCFD2, MDGA1, MDK, MEGF9, MEPE, MESD, MET, METAP2, METRNL, MFAP5, MFGE8, MIA, MIF, MMP1, MMP10, MMP12, MMP2, MMP3, MMP7, MMP9, MOG, MPO, MSLN, MSMB, MSR1, MSTN, MYOC, NAAA, NADK, NBL1, NCAM1, NCAN, NCS1, NECTIN2, NECTIN4, NEFL, NELL1, NID1, NID2, NMNAT1, NOMO1, NOTCH1, NOTCH3, NPDC1, NPM1, NPPC, NPTXR, NPY, NRCAM, NRP1, NRP2, NT5E, NTRK2, NTRK3, NUCB2, NUDT5, NXPH1, OLR1, OMD, OMG, OPTC, OSCAR, OSM, OSMR, P4HB, PAG1, PAM, PAMR1, PAPPA, PARK7, PCDH1, PCOLCE, PCSK9, PDGFA, PDGFB, PDGFRA, PDGFRB, PEAR1, PEBP1, PECAM1, PFKM, PGF, PGLYRP1, PI3, PIGR, PILRA, PILRB, PLA2G7, PLAT, PLAU, PLAUR, PLTP, PLXDC1, PLXNB2, PLXNB3, PODXL2, PON2, PON3, PPIB, PPP1R2, PPP3R1, PPY, PRCP, PRDX1, PRDX5, PRDX6, PRELP, PROC, PRSS2, PRSS27, PRSS8, PRTG, PRTN3, PTN, PTPRF, PTPRS, PTS, PTX3, PVALB, PVR, QDPR, QPCT, RARRES2, RBKS, REG1A, REG3A, REG4, RELT, REN, RET, RETN, RFNG, RGMA, RGMB, RNASE3, ROBO1, ROBO2, ROR1, RSPO1, RSPO3, RTN4R, S100A11, S100A4, SAA4, SCAMP3, SCARA5, SCARB2, SCARF1, SCARF2, SCG2, SCGB3A2, SDC1, SDC4, SELE, SELL, SELP, SELPLG, SEMA3F, SEMA7A, SERPINA5, SERPINA7, SERPINB6, SERPINB8, SERPINE1, SEZ6L, SEZ6L2, SFRP1, SFTPD, SIGLEC1, SIGLEC10, SIGLEC7, SIGLEC9, SIRPA, SIRPB1, SLITRK2, SMAD5, SMOC1, SMOC2, SMPD1, SNAP29, SNCG, SOD1, SOD2, SORCS2, SORT1, SOST, SPARC, SPARCL1, SPINK1, SPINK4, SPINK5, SPINT1, SPINT2, SPOCK1, SPON1, SPON2, SPP1, SRP14, SSC4D, ST3GAL1, ST6GAL1, STC1, STIP1, SUMF2, TACSTD2, TAFA5, TBCB, TCN2, TEK, TFF2, TFF3, TFPI, TFPI2, TFRC, TGFA, TGFB1, TGFBI, TGFBR2, TGFBR3, TGM2, THBD, THBS2, THBS4, THOP1, THY1, TIE1, TIGAR, TIMD4, TIMP1, TIMP4, TINAGL1, TLR3, TMPRSS5, TMSB10, TNC, TNFRSF10A, TNFRSF10B, TNFRSF10C, TNFRSF11A, TNFRSF11B, TNFRSF12A, TNFRSF13B, TNFRSF14, TNFRSF19, TNFRSF1A, TNFRSF1B, TNFRSF21, TNFRSF6B, TNFRSF9, TNFSF10, TNFSF12, TNFSF13, TNFSF13B, TNR, TNXB, TPP1, TPSAB1, TREML2, TSHB, TXLNA, TXNDC15, TXNDC5, TYMP, TYRO3, ULBP2, UMOD, UNC5C, VASN, VAT1, VCAM1, VCAN, VEGFA, VEGFD, VIM, VMO1, VSIG4, VWA1, VWC2, VWF, WFDC2, WFIKKN2, WIF1, XG, XPNPEP2
Column: tvst-13-6-17_s003.xlsx-Data-Symbol; tvst-13-6-17_s005.xlsx-Data-Symbol; tvst-13-6-17_s007.xlsx-CONTROL-Symbol; tvst-13-6-17_s007.xlsx-NAMD-Symbol; tvst-13-6-17_s007.xlsx-DME-Symbol; and 1 more

Paper: PMC11205237
